Paper: PMC12042318 (part 2 of 3)
Gene lists read by software from the paper's tables and supplementary files (Rummagene). Names were converted to human gene symbols, whatever the organism studied; row order is not kept.

Column: 13073_2025_1473_MOESM5_ESM.xlsx-protein_sgPFC-Genename
Genes (2480): A2M, AAK1, AARS1, AARSD1, AASDHPPT, ABAT, ABCB8, ABCE1, ABHD10, ABHD12, ABHD14B, ABHD16A, ABI1, ABI2, ABLIM1, ABLIM2, ABLIM3, ABR, ACAA1, ACAA2, ACACA, ACAD9, ACADM, ACADS, ACADSB, ACADVL, ACAN, ACAT1, ACAT2, ACBD7, ACLY, ACO1, ACO2, ACOT13, ACOT2, ACOT7, ACOT9, ACOX1, ACOX3, ACP1, ACSBG1, ACSL3, ACSL4, ACSL6, ACSS1, ACSS3, ACTB, ACTBL2, ACTC1, ACTL6B, ACTN1, ACTN2, ACTN4, ACTR10, ACTR1A, ACTR1B, ACTR2, ACTR3, ACTR3B, ACYP1, ADAM10, ADAM11, ADAM22, ADAM23, ADAP1, ADAR, ADCY1, ADD1, ADD2, ADD3, ADGRB1, ADGRL1, ADH5, ADIRF, ADPRS, ADSS2, AFDN, AFG3L2, AGAP1, AGAP3, AGFG1, AGK, AGL, AGO1, AGPAT1, AGPAT3, AGPAT5, AGPS, AGRN, AGT, AHCY, AHCYL1, AHCYL2, AHNAK, AHNAK2, AHSA1, AIDA, AIFM1, AIFM3, AIMP1, AIMP2, AIP, AK1, AK3, AK4, AK5, AKAP12, AKAP5, AKR1A1, AKR1B1, AKR7A2, AKT3, ALAD, ALB, ALCAM, ALDH1A1, ALDH1B1, ALDH1L1, ALDH1L2, ALDH2, ALDH3A2, ALDH4A1, ALDH5A1, ALDH6A1, ALDH7A1, ALDH9A1, ALDOA, ALDOC, AMER2, AMPD2, AMPH, ANK1, ANK2, ANK3, ANKFY1, ANKS1B, ANLN, ANP32A, ANP32E, ANXA1, ANXA11, ANXA2, ANXA3, ANXA4, ANXA5, ANXA6, ANXA7, AOC3, AP1B1, AP1G1, AP1M1, AP1S1, AP2A1, AP2A2, AP2B1, AP2M1, AP2S1, AP3B2, AP3D1, AP3M2, APEH, APEX1, API5, APLP1, APLP2, APMAP, APOA1, APOB, APOD, APOE, APOO, APOOL, APP, APPL1, APPL2, APRT, AQP1, AQP4, ARCN1, ARF3, ARF4, ARF5, ARF6, ARFGAP1, ARFGAP2, ARFGEF3, ARFIP2, ARHGAP1, ARHGAP21, ARHGAP23, ARHGAP26, ARHGAP32, ARHGAP35, ARHGAP44, ARHGDIA, ARHGEF11, ARHGEF12, ARHGEF2, ARHGEF4, ARL15, ARL3, ARL6IP5, ARL8A, ARL8B, ARMC1, ARMC10, ARMCX3, ARPC1A, ARPC2, ARPC3, ARPC4, ARPC5, ARPC5L, ARRB1, ARSA, ASAH1, ASAP1, ASMTL, ASPA, ASPH, ASPSCR1, ASRGL1, ASS1, ASTN1, ATAD1, ATAT1, ATCAY, ATG3, ATG4B, ATG5, ATG7, ATIC, ATL1, ATL2, ATOX1, ATP1A1, ATP1A2, ATP1A3, ATP1B1, ATP1B2, ATP1B3, ATP2A2, ATP2B1, ATP2B2, ATP2B3, ATP2B4, ATP2C1, ATP5F1A, ATP5F1B, ATP5F1C, ATP5F1D, ATP5IF1, ATP5ME, ATP5MF, ATP5MG, ATP5MK, ATP5PB, ATP5PD, ATP5PF, ATP5PO, ATP6AP1, ATP6V0A1, ATP6V0D1, ATP6V0D2, ATP6V1A, ATP6V1B2, ATP6V1C1, ATP6V1D, ATP6V1E1, ATP6V1F, ATP6V1G1, ATP6V1G2, ATP6V1H, ATP8A1, ATP9A, ATPAF1, ATXN10, ATXN2L, AUH, AVL9, B2M, B4GAT1, BABAM2, BAD, BAG3, BAG5, BAG6, BAIAP2, BASP1, BCAM, BCAN, BCAP29, BCAP31, BCAS1, BCAS3, BCAT1, BCKDHA, BCL2L13, BCLAF1, BCS1L, BDH1, BDH2, BGN, BIN1, BKGD, BLVRA, BLVRB, BPHL, BPNT1, BRI3BP, BRK1, BRSK1, BRSK2, BSG, BSN, BTBD8, BUB3, BZW1, C11orf68, C12orf57, C1QBP, C1QC, C2CD2, C2CD2L, C2CD4C, C2CD5, C3, C4A, CA1, CA2, CA4, CAB39, CAB39L, CABP1, CACNA2D1, CACNA2D2, CACNA2D3, CACNB1, CACNB3, CACNG3, CACYBP, CADM2, CADM3, CADM4, CADPS, CALB1, CALB2, CALCOCO1, CALM1, CALR, CALU, CAMK1, CAMK1D, CAMK2A, CAMK2B, CAMK2D, CAMK4, CAMKK1, CAMKK2, CAMKV, CAMSAP2, CAMSAP3, CAND1, CANX, CAP1, CAP2, CAPG, CAPN1, CAPN2, CAPN5, CAPNS1, CAPRIN1, CAPZA1, CAPZA2, CARMIL2, CARNS1, CARS1, CASKIN1, CAST, CAT, CAV1, CAVIN1, CAVIN2, CBR1, CBR3, CC2D1A, CCAR2, CCDC124, CCDC136, CCDC6, CCNY, CCT2, CCT3, CCT4, CCT5, CCT6A, CCT6B, CCT7, CCT8, CD200, CD44, CD47, CD59, CD81, CD82, CD9, CDC37, CDC42, CDC42BPB, CDC42EP4, CDC50A, CDH10, CDH13, CDH2, CDIPT, CDK5, CDS2, CELF2, CEND1, CENPV, CEP170, CEP170B, CEP41, CETN2, CFB, CFL1, CFL2, CHCHD3, CHCHD6, CHGA, CHGB, CHID1, CHL1, CHMP2A, CHMP4B, CHMP5, CHMP6, CHORDC1, CHP1, CIB1, CIRBP, CISD1, CISD2, CIT, CKAP4, CKAP5, CKB, CKM, CKMT1A, CLASP1, CLCN6, CLDN11, CLIC1, CLIC4, CLIP1, CLIP2, CLPTM1, CLSTN1, CLSTN3, CLTA, CLTB, CLTC, CLU, CLYBL, CMAS, CMBL, CMPK1, CNDP1, CNDP2, CNN1, CNN3, CNOT12, CNP, CNRIP1, CNTFR, CNTN1, CNTN2, CNTNAP1, CNTNAP2, CNTNAP5, COA6, COASY, COL12A1, COL14A1, COL18A1, COL1A1, COL1A2, COL4A1, COL4A2, COL6A1, COL6A2, COL6A3, COMT, COPA, COPB1, COPB2, COPG1, COPG2, COPS2, COPS3, COPS4, COPS5, COPS6, COPS7A, COPS8, COQ3, COQ5, COQ7, COQ9, CORO1A, CORO1B, CORO1C, CORO2B, COTL1, COX20, COX4I1, COX5A, COX5B, COX6B1, COX6C, COX7A1, COX7A2, COX7A2L, COXFA4, CP, CPE, CPLX1, CPLX2, CPNE1, CPNE3, CPNE4, CPNE5, CPNE6, CPPED1, CPSF6, CPT1A, CPT2, CRABP1, CRACDL, CRAT, CRBN, CRELD1, CRK, CRKL, CRMP1, CRTAC1, CRYAB, CRYL1, CRYM, CRYZ, CRYZL1, CS, CSDE1, CSE1L, CSNK2A1, CSNK2A2, CSNK2B, CSRP1, CST3, CSTB, CTBP1, CTBP2, CTNNA1, CTNNA2, CTNNB1, CTNND1, CTNND2, CTSB, CTSD, CTTN, CTTNBP2, CUL1, CUL2, CUL3, CUL5, CXADR, CYB5A, CYB5B, CYB5R1, CYB5R3, CYBRD1, CYC1, CYCS, CYFIP1, CYRIA, CYRIB, CZIB, D2HGDH, DAAM2, DAG1, DAGLA, DARS1, DBI, DBN1, DBNL, DBT, DCLK1, DCLK2, DCPH1, DCTN1, DCTN2, DCTN3, DCTN4, DCXR, DDAH1, DDAH2, DDB1, DDI2, DDOST, DDRGK1, DDTL, DDX1, DDX17, DDX19A, DDX39B, DDX3X, DDX5, DDX6, DECR1, DEFA1, DENR, DES, DFFA, DGKB, DGKI, DGKQ, DGLUCY, DHRS11, DHRS7, DHRS7B, DHX15, DHX30, DHX36, DHX9, DIABLO, DIP2B, DIP2C, DIRAS1, DIRAS2, DKK3, DLAT, DLD, DLG1, DLG3, DLG4, DLGAP1, DLGAP3, DLGAP4, DLST, DMD, DMTN, DMXL2, DNAJA1, DNAJA2, DNAJA3, DNAJB1, DNAJB11, DNAJB2, DNAJB4, DNAJB6, DNAJC11, DNAJC13, DNAJC5, DNAJC6, DNM1L, DNM2, DNM3, DOC2A, DPP10, DPP3, DPP6, DPYSL3, DPYSL4, DPYSL5, DRG1, DRG2, DST, DSTN, DTD1, DTNA, DUSP3, DUT, DYNC1H1, DYNC1I1, DYNC1I2, DYNC1LI1, DYNC1LI2, DYNLL1, DYNLL2, DYNLRB1, ECH1, ECHDC1, ECHS1, ECI1, ECI2, EDF1, EEA1, EEF1A1, EEF1A2, EEF1B2, EEF1G, EEF2, EFHD2, EFR3B, EFTUD2, EHD1, EHD2, EHD3, EIF1B, EIF2AK2, EIF2S1, EIF2S2, EIF2S3, EIF3A, EIF3B, EIF3CL, EIF3D, EIF3F, EIF3G, EIF3I, EIF3J, EIF3K, EIF3L, EIF4A1, EIF4A2, EIF4A3, EIF4B, EIF4E, EIF4G1, EIF4G3, EIF4H, EIF5, EIF5A, EIF6, ELAVL1, ELAVL2, ELAVL4, ELMO1, ELMO2, ELOB, ELOC, EMC1, EMC2, EMD, ENDOD1, ENO1, ENO2, ENOPH1, ENPP4, ENPP6, ENSA, ENTPD3, EPB41, EPB41L1, EPB41L2, EPB41L3, EPB42, EPHA4, EPHB2, EPHB3, EPHX1, EPM2AIP1, EPN1, EPRS1, EPS15, EPS15L1, ERAP1, ERC1, ERC2, ERLIN2, ERMN, ERO1A, ERP29, ERP44, ESD, ESYT1, ESYT2, ETF1, ETFA, ETFB, ETHE1, EVL, EWSR1, EXOC1, EXOC2, EXOC4, EXOC5, EXOC7, EXOC8, EXOG, EZR, F13A1, F8A1, FAAH, FABP3, FABP5, FABP7, FAF2, FAH, FAHD1, FAHD2A, FAM114A2, FAM120A, FAM131B, FAM162A, FAM169A, FAM171A2, FAM171B, FAM3C, FARP1, FARSA, FARSB, FASN, FBN1, FBXL16, FBXO2, FBXO41, FCSK, FDPS, FECH, FGA, FGB, FGF1, FGG, FH, FHIT, FIBP, FIS1, FKBP1A, FKBP1B, FKBP2, FKBP3, FKBP4, FKBP8, FLNA, FLNB, FLOT1, FLOT2, FMN2, FMNL2, FMOD, FN1, FN3K, FOLH1, FRRS1L, FSCN1, FSD1, FTH1, FTL, FUBP1, FUNDC2, FUS, FXYD6, FXYD7, FYN, G3BP2, G6PD, GAA, GABARAPL2, GABBR1, GABBR2, GABRA1, GABRA5, GABRB2, GABRB3, GAD2, GALE, GALK1, GAMT, GANAB, GAP43, GAPDH, GART, GAS7, GATD1, GATD3, GATM, GC, GCDH, GCSH, GDA, GDAP1, GDAP1L1, GDI1, GDI2, GDPD1, GET3, GET4, GFAP, GFRA2, GGCT, GGH, GGT5, GGT7, GID8, GIPC1, GIT1, GJA1, GK, GLB1, GLG1, GLIPR2, GLO1, GLOD4, GLRX, GLRX3, GLRX5, GLS, GLTP, GLUD1, GLUL, GMDS, GMFB, GMPPB, GMPR2, GMPS, GNA11, GNA13, GNA14, GNAI1, GNAI2, GNAI3, GNAO1, GNAQ, GNAS, GNAZ, GNB1, GNB2, GNB4, GNB5, GNG10, GNG12, GNG3, GNG4, GNG7, GNL1, GNPDA1, GNPDA2, GOLGA3, GORASP2, GOT1, GOT2, GPC1, GPD1L, GPD2, GPHN, GPI, GPM6A, GPM6B, GPR158, GPRIN1, GPS1, GPX1, GPX4, GRB2, GRHPR, GRIA2, GRIA3, GRIN1, GRIPAP1, GRK2, GRM2, GRM3, GRM5, GRPEL1, GSK3A, GSK3B, GSN, GSR, GSS, GSTK1, GSTM2, GSTM3, GSTM4, GSTM5, GSTO1, GSTP1, GSTT1, GSTT2, GUCY1B1, GYG1, H1-0, H1-10, H1-2, H1-4, H2AC4, H2AZ1, H2BC11, H2BC12, H4C1, HACD3, HACL2, HADH, HADHA, HADHB, HAGH, HAPLN1, HAPLN2, HAPLN4, HARS1, HARS2, HBA1, HBB, HBD, HBG1, HCN2, HDGF, HDGFL2, HDGFL3, HDHD2, HDHD3, HDLBP, HEBP1, HEBP2, HECW2, HEPACAM, HGS, HIBADH, HIBCH, HINT1, HINT2, HINT3, HIP1R, HK1, HLA-A, HLA-B, HMGB1, HMOX2, HNMT, HNRNPA0, HNRNPA1, HNRNPA2B1, HNRNPA3, HNRNPC, HNRNPD, HNRNPDL, HNRNPH1, HNRNPH2, HNRNPH3, HNRNPK, HNRNPL, HNRNPLL, HNRNPM, HNRNPR, HNRNPU, HNRNPUL2, HOMER1, HOOK3, HP, HP1BP3, HPCA, HPCAL1, HPCAL4, HPRT1, HPX, HRAS, HRG, HSD17B10, HSD17B11, HSD17B12, HSD17B4, HSD17B8, HSDL1, HSDL2, HSP90AA1, HSP90AB1, HSP90B1, HSPA13, HSPA1A, HSPA2, HSPA4, HSPA4L, HSPA5, HSPA6, HSPA8, HSPA9, HSPB1, HSPBP1, HSPD1, HSPE1, HSPG2, HSPH1, HTRA1, HTRA2, HTT, HUWE1, HYCC2, HYOU1, IAH1, IARS1, IARS2, IBA57, ICAM5, IDH1, IDH2, IDH3A, IDH3B, IDH3G, IGBP1, IGSF21, IGSF8, IGSF9B, ILF2, ILF3, ILK, IMMT, IMPA1, IMPDH2, INA, INF2, INPP1, INPP4A, INPP5A, IPO5, IPO7, IPO9, IQGAP1, IQSEC1, IQSEC2, IRGQ, ISCU, ISOC1, ISOC2, IST1, ITFG1, ITGAV, ITGB1, ITGB8, ITIH2, ITIH4, ITPA, ITPKA, ITPR1, ITPR3, ITSN1, IVD, JAM3, JPT1, JUP, KARS1, KATNB1, KBTBD11, KCNA2, KCNA3, KCNAB2, KCTD12, KCTD16, KDSR, KGD4, KHDRBS1, KHSRP, KIAA0513, KIAA1217, KIAA1549, KIF21A, KIF2A, KIF3A, KIF3B, KIF5A, KIF5B, KIF5C, KIFAP3, KLC2, KNG1, KPNA3, KPNA4, KPNB1, KRAS, KRT1, KRT10, KRT14, KRT2, KRT9, KTN1, KYAT3, L1CAM, L2HGDH, LAMA2, LAMA5, LAMB2, LAMC1, LAMP2, LAMTOR1, LANCL1, LANCL2, LAP3, LARS1, LASP1, LCMT1, LCP1, LDHA, LDHB, LETM1, LGALS1, LGALS3, LGALS3BP, LGALSL, LGI1, LGI3, LGI4, LHPP, LIMCH1, LIN7A, LINGO1, LLGL1, LMAN2, LMNA, LMNB2, LNPK, LONP1, LPCAT1, LPCAT4, LPP, LRP1, LRPAP1, LRPPRC, LRRC40, LRRC47, LRRC57, LRRC59, LRRC8A, LRRFIP1, LSAMP, LSM2, LSM3, LSM8, LTA4H, LY6H, LZTFL1, MACROD1, MACROH2A1, MADD, MAG, MAGI1, MAGI2, MAOA, MAOB, MAP1B, MAP1LC3A, MAP1LC3B2, MAP1S, MAP2, MAP2K1, MAP2K2, MAP2K4, MAP2K6, MAP4, MAP6, MAP6D1, MAP7D1, MAPK1, MAPK10, MAPK3, MAPK8IP3, MAPRE1, MAPRE2, MAPRE3, MAPT, MARCKS, MARCKSL1, MARK1, MARK2, MAT2A, MAT2B, MATR3, MBLAC2, MBOAT7, MBP, MCAM, MCCC1, MCCC2, MCTS1, MDH1, MDH2, ME1, ME2, ME3, MECP2, MECR, METTL26, MFN2, MGLL, MGST3, MICAL3, MICU3, MIF, MINK1, MIX23, MLC1, MLEC, MLF2, MMS19, MMUT, MOG, MOGS, MON2, MPC2, MPI, MPP1, MPP2, MPST, MRAS, MROH1, MRPL49, MRPS27, MSI2, MSN, MT-CO2, MT-ND1, MT-ND4, MT-ND5, MTAP, MTCH1, MTCH2, MTCL3, MTDH, MTFR1L, MTHFD1, MTMR10, MTOR, MTPN, MTSS2, MTX1, MTX2, MTX3, MVD, MVP, MX1, MYADM, MYDGF, MYH10, MYH11, MYH14, MYH9, MYL12B, MYL6, MYL6B, MYO18A, MYO1C, MYO1D, MYO5A, MYO6, NACA, NADK2, NAE1, NAGK, NAMPT, NANS, NAP1L1, NAP1L4, NAPA, NAPB, NAPEPLD, NAPG, NARS1, NAXD, NAXE, NBAS, NBEA, NCALD, NCAM2, NCAN, NCDN, NCEH1, NCK2, NCKAP1, NCKIPSD, NCLN, NCOA7, NCS1, NDEL1, NDRG1, NDRG2, NDRG3, NDRG4, NDUFA10, NDUFA11, NDUFA12, NDUFA13, NDUFA2, NDUFA5, NDUFA6, NDUFA7, NDUFA8, NDUFA9, NDUFAB1, NDUFB10, NDUFB11, NDUFB3, NDUFB4, NDUFB5, NDUFB6, NDUFB7, NDUFB8, NDUFB9, NDUFC2, NDUFS1, NDUFS2, NDUFS3, NDUFS4, NDUFS5, NDUFS6, NDUFS8, NDUFV1, NDUFV2, NEBL, NECAB1, NECAB2, NECAP1, NECTIN1, NEFH, NEFL, NEFM, NEGR1, NENF, NEO1, NF1, NFASC, NFS1, NFU1, NGEF, NHERF1, NHERF2, NID1, NIF3L1, NIPSNAP1, NIPSNAP2, NIPSNAP3A, NISCH, NIT1, NIT2, NLN, NME1, NME3, NMT1, NNT, NOMO3, NONO, NOP56, NOP58, NOVA1, NOVA2, NPEPPS, NPLOC4, NPM1, NPTN, NPTX1, NPTXR, NQO1, NQO2, NRBP1, NRCAM, NRGN, NRN1, NRXN2, NRXN3, NSF, NSFL1C, NT5C, NT5C2, NT5DC1, NT5DC3, NTM, NTPCR, NTRK2, NUCB1, NUCB2, NUCKS1, NUCLEOLIN, NUDC, NUDCD2, NUDCD3, NUDT14, NUDT16, NUDT21, NUDT3, NUDT4, NUDT5, NUMA1, NUMBL, NUP62, NUP93, NUTF2, OAT, OCIAD1, OGA, OGDHL, OGFR, OGT, OLA1, OLFM1, OMG, OPA1, OPALIN, OPCML, OPTN, OSBP, OSBPL1A, OSBPL2, OSBPL8, OSTF1, OTUB1, OXCT1, OXR1, OXSR1, P4HB, PA2G4, PABPC1, PACS1, PACS2, PACSIN1, PACSIN2, PADI2, PAFAH1B1, PAFAH1B2, PAFAH1B3, PAICS, PAIP1, PAK1, PAK2, PALM, PALM2AKAP2, PAM, PANK4, PARK7, PARP1, PARVA, PBXIP1, PC, PCBD1, PCBP1, PCBP2, PCCA, PCCB, PCDH1, PCDH7, PCDH9, PCLO, PCMT1, PCNP, PCP4, PCSK1, PCSK1N, PCYOX1, PCYOX1L, PCYT2, PDAP1, PDCD5, PDCD6, PDCD6IP, PDE12, PDE1A, PDE1B, PDE2A, PDHA1, PDHB, PDHX, PDIA3, PDIA4, PDIA6, PDK2, PDK3, PDLIM7, PDPK1, PDXK, PDXP, PEA15, PEBP1, PEF1, PEPD, PEX11B, PEX14, PEX5L, PFDN2, PFDN4, PFDN5, PFDN6, PFKFB2, PFKL, PFKM, PFKP, PFN1, PGAM1, PGAM2, PGAM5, PGD, PGK1, PGLS, PGM1, PGM2, PGM2L1, PGM3, PGP, PGRMC1, PGRMC2, PHACTR1, PHB1, PHB2, PHF24, PHGDH, PHPT1, PHYHIP, PHYHIPL, PI4KA, PICALM, PICK1, PIK3R1, PIK3R4, PIN1, PIP4K2A, PIP4K2B, PIP4K2C, PIP5K1C, PIR, PITHD1, PITPNA, PITPNB, PITPNM1, PITPNM3, PITRM1, PKM, PLAA, PLCB1, PLCD1, PLCL1, PLCXD3, PLD3, PLEC, PLIN3, PLLP, PLP1, PLPBP, PLPP3, PLS3, PLXNA1, PLXNA4, PLXNB1, PLXNB2, PMM1, PMP2, PMPCA, PMPCB, PMVK, PNMA8B, PNP, PNPLA6, PNPLA8, PNPO, PON2, PPA1, PPA2, PPAT, PPFIA1, PPFIA2, PPFIA3, PPIA, PPIB, PPID, PPM1A, PPM1B, PPM1E, PPM1H, PPME1, PPP1CB, PPP1R12A, PPP1R1B, PPP1R21, PPP1R3F, PPP1R7, PPP1R9A, PPP1R9B, PPP2CA, PPP2CB, PPP2R1A, PPP2R2A, PPP2R2D, PPP2R5B, PPP2R5C, PPP2R5D, PPP2R5E, PPP3CA, PPP3CB, PPP3R1, PPP5C, PPP6R2, PPT1, PRAF2, PRDX1, PRDX2, PRDX3, PRDX4, PRDX5, PRDX6, PRELP, PREP, PREPL, PREX1, PRKAA1, PRKACA, PRKAG1, PRKAR1A, PRKAR1B, PRKAR2A, PRKAR2B, PRKCB, PRKCE, PRKCG, PRKCSH, PRKDC, PRKRA, PRMT1, PRMT5, PRNP, PRODH, PRPF19, PRPF8, PRPH, PRPS1, PRPS2, PRPSAP1, PRPSAP2, PRR36, PRRT2, PRRT3, PRUNE1, PRUNE2, PRXL2A, PSAP, PSAT1, PSIP1, PSMA1, PSMA2, PSMA3, PSMA4, PSMA5, PSMA6, PSMA7, PSMB1, PSMB2, PSMB3, PSMB4, PSMB5, PSMB6, PSMB7, PSMC1, PSMC2, PSMC3, PSMC4, PSMC5, PSMC6, PSMD1, PSMD11, PSMD12, PSMD13, PSMD2, PSMD3, PSMD4, PSMD6, PSMD7, PSMD9, PSME1, PSPC1, PTBP2, PTGDS, PTGES2, PTGES3, PTGR1, PTGR3, PTK2, PTK2B, PTMA, PTMS, PTPA, PTPN11, PTPN23, PTPRD, PTPRE, PTPRF, PTPRN, PTPRN2, PTPRZ1, PTRHD1, PUDP, PURA, PURB, PYCR3, PYGB, PYGL, PYGM, PYM1, QDPR, QKI, QNG1, RAB10, RAB11B, RAB12, RAB14, RAB15, RAB18, RAB1A, RAB1B, RAB21, RAB23, RAB27B, RAB2A, RAB2B, RAB31, RAB35, RAB37, RAB39B, RAB3A, RAB3B, RAB3C, RAB3D, RAB3GAP1, RAB3GAP2, RAB4A, RAB4B, RAB5A, RAB5B, RAB5C, RAB6A, RAB6B, RAB7A, RAB8A, RAB8B, RAB9A, RABEP1, RABGAP1, RABGGTA, RABL6, RAC1, RACK1, RAD23A, RAD23B, RALA, RALGAPA1, RALGAPB, RAN, RANBP1, RANBP2, RANBP6, RANBP9, RANGAP1, RAP1A, RAP1B, RAP1GAP2, RAP1GDS1, RAP2A, RAP2B, RAP2C, RAPGEF2, RAPGEF4, RARS1, RASA1, RASAL1, RASGRF2, RBBP4, RBM14, RBM39, RBM8A, RBMX, RBP1, RCN1, RCN2, RDH11, RDH13, RDH14, RDX, REEP5, REPS1, RETREG2, RETREG3, RFTN1, RGN, RGS6, RGS7, RGS7BP, RHEB, RHOA, RHOB, RHOG, RHOT1, RIC8A, RIDA, RIMBP2, RIMS1, RIMS3, RMDN3, RNF170, RNH1, RNPEP, RO60, ROCK2, ROGDI, RPA3, RPH3A, RPL10, RPL10A, RPL11, RPL12, RPL13, RPL14, RPL17, RPL18, RPL18A, RPL19, RPL21, RPL22, RPL23A, RPL24, RPL27, RPL27A, RPL3, RPL30, RPL31, RPL32, RPL38, RPL4, RPL5, RPL6, RPL7, RPL7A, RPL8, RPLP0, RPLP2, RPN1, RPN2, RPS10, RPS11, RPS12, RPS13, RPS14, RPS15A, RPS16, RPS17, RPS18, RPS19, RPS2, RPS20, RPS21, RPS25, RPS28, RPS3, RPS3A, RPS4X, RPS5, RPS6, RPS6KA2, RPS7, RPS8, RPS9, RPSA, RPTOR, RRAGC, RRAS, RRBP1, RTCA, RTCB, RTN1, RTN3, RTN4, RTRAF, RUFY3, RUVBL1, RUVBL2, RYR2, S100A1, S100A11, S100A13, S100A16, S100A9, S100B, SACM1L, SAFB, SAMHD1, SAMM50, SAR1A, SARNP, SARS2, SBF1, SCAI, SCAMP1, SCAMP3, SCAMP5, SCARB2, SCCPDH, SCD5, SCFD1, SCG2, SCG3, SCG5, SCN1A, SCN2A, SCN2B, SCRN1, SCRN3, SCYL1, SDHA, SDHB, SDR39U1, SEC13, SEC14L2, SEC22B, SEC23A, SEC24B, SEC24C, SEC31A, SEC61B, SELENBP1, SELENOM, SERBP1, SERINC1, SERPINA3, SERPINB1, SERPINB6, SERPINE2, SERPINF1, SERPING1, SET, SEZ6L2, SF3B1, SF3B2, SF3B3, SFN, SFPQ, SFXN1, SFXN3, SFXN5, SGIP1, SGSM1, SGTA, SGTB, SH3BGRL, SH3BGRL2, SH3BGRL3, SH3GL1, SH3GL2, SH3GL3, SH3GLB1, SH3GLB2, SH3KBP1, SHANK2, SHANK3, SHTN1, SIRPA, SIRT2, SIRT3, SIRT5, SKIC2, SKP1, SLC12A2, SLC12A5, SLC16A7, SLC17A7, SLC1A2, SLC1A3, SLC1A4, SLC24A2, SLC25A11, SLC25A12, SLC25A13, SLC25A18, SLC25A22, SLC25A25, SLC25A27, SLC25A3, SLC25A4, SLC25A46, SLC25A5, SLC25A6, SLC27A4, SLC2A1, SLC2A13, SLC2A3, SLC30A3, SLC30A9, SLC32A1, SLC3A2, SLC41A3, SLC44A1, SLC44A2, SLC4A1, SLC4A10, SLC4A4, SLC6A1, SLC6A11, SLC6A17, SLC7A14, SLC7A5, SLC8A1, SLC8A2, SLC9A1, SLK, SMAP1, SMAP2, SMARCC2, SMS, SNAP25, SNAP29, SNAP91, SNAPIN, SNCA, SNCB, SNCG, SND1, SNPH, SNRNP200, SNRPA1, SNRPD1, SNRPD2, SNRPD3, SNRPE, SNRPF, SNTA1, SNX1, SNX12, SNX2, SNX3, SNX4, SNX5, SNX6, SOD2, SOD3, SORBS1, SORBS2, SORD, SORT1, SPAG9, SPARCL1, SPATA20, SPR, SPRYD4, SPTA1, SPTAN1, SPTB, SPTBN1, SPTBN2, SPTBN4, SQSTM1, SRC, SRCIN1, SRGAP2, SRGAP3, SRI, SRM, SRP14, SRP54, SRP68, SRP72, SRP9, SRPK2, SRPRB, SRR, SRSF1, SRSF10, SRSF11, SRSF2, SRSF3, SRSF4, SRSF7, SSB, SSBP1, SSR1, SSR4, ST13, STAM, STAM2, STAT1, STIM1, STIP1, STK32C, STK39, STMN1, STOM, STOML2, STRAP, STRN, STRN3, STUB1, STUM, STX12, STX1A, STX1B, STX6, STX7, STX8, STXBP1, STXBP3, STXBP5, STXBP5L, STXBP6, SUB1, SUCLA2, SUCLG1, SUCLG2, SUGT1, SULT4A1, SURF4, SV2A, SV2B, SVIP, SYAP1, SYN1, SYN2, SYN3, SYNCRIP, SYNE1, SYNGAP1, SYNGR1, SYNGR3, SYNJ1, SYNPO, SYNPO2, SYNPR, SYP, SYT11, SYT12, SYT2, SYT5, SYT7, TACC1, TACO1, TAGLN, TAGLN2, TAGLN3, TALDO1, TAMM41, TANC2, TAOK1, TARDBP, TARS1, TARS3, TBC1D10B, TBC1D17, TBC1D24, TBC1D9B, TBCA, TBCB, TBCD, TBCE, TCEAL3, TCEAL5, TCEAL6, TCP1, TCP11L1, TDRKH, TECPR1, TECR, TERF2IP, TF, TFAM, TFG, TGM2, TGOLN2, THNSL1, THOP1, THRAP3, THY1, TIAM2, TIGAR, TIMM13, TIMM29, TIMM44, TIMM50, TIMM8A, TIMM9, TINAGL1, TJP1, TKFC, TKT, TLN1, TLN2, TM9SF2, TMED10, TMED9, TMEM11, TMEM126A, TMEM163, TMEM245, TMEM33, TMEM35A, TMEM65, TMLHE, TMOD1, TMOD2, TMPO, TMSB4X, TMT1A, TMX1, TMX3, TMX4, TNC, TNPO1, TNPO2, TNPO3, TNR, TNS3, TOLLIP, TOM1, TOM1L2, TOMM22, TOMM34, TOMM40L, TOMM70, TOP2B, TPBG, TPD52, TPD52L2, TPI1, TPM3, TPP2, TPPP, TPPP3, TPR, TPRG1L, TPT1, TRA2B, TRAP1, TRAPPC3, TRAPPC4, TRAPPC6B, TRIM2, TRIM28, TRIM3, TRIM46, TRIM9, TRIO, TSC2, TSC22D1, TSFM, TSLIG3A, TSLIG3B, TSN, TST, TTC1, TTC7B, TTPAL, TTYH1, TUBA4A, TUBA8, TUBB, TUBB2A, TUBB2B, TUBB3, TUBB4A, TUBB4B, TUBB6, TUBB8, TUBG1, TUFM, TWF2, TXN, TXNDC12, TXNDC17, TXNDC5, TXNL1, TXNRD1, TXNRD2, U2AF2, UBA1, UBA2, UBA3, UBA5, UBA6, UBAP2L, UBB, UBE2I, UBE2K, UBE2L3, UBE2M, UBE2N, UBE2O, UBE2V1, UBE3A, UBE4A, UBL4A, UBQLN1, UBQLN2, UBQLN4, UBR4, UBXN1, UBXN6, UCHL1, UCHL3, UFD1, UGGT1, UGP2, UNC13A, UPF1, UQCC1, UQCC2, UQCRB, UQCRC1, UQCRC2, UQCRFS1, UQCRH, UQCRQ, USO1, USP11, USP14, USP47, USP5, USP7, USP9X, VAC14, VAMP1, VAMP2, VAMP3, VAPA, VAPB, VARS1, VAT1, VAT1L, VBP1, VCAN, VCL, VCP, VCPIP1, VDAC1, VDAC2, VDAC3, VGF, VIM, VPS13C, VPS18, VPS25, VPS26A, VPS26B, VPS26C, VPS28, VPS29, VPS33A, VPS33B, VPS35, VPS45, VPS4B, VPS50, VPS51, VPS52, VSNL1, VTA1, VTN, WARS1, WASF1, WASF3, WASHC2A, WASHC4, WASHC5, WASL, WBP2, WDFY1, WDR1, WDR13, WDR37, WDR44, WDR47, WDR48, WDR7, WDR77, WFS1, WIPF2, XPNPEP1, XPO1, XPO7, XPOT, XRCC5, XRCC6, YARS1, YBX1, YKT6, YWHAB, YWHAE, YWHAG, YWHAH, YWHAQ, YWHAZ, ZPR1, ZYG11B, ZYX
